Paper: PMC12284781
Source: Rummagene, which extracts columns of genes from supplementary tables. Genes are given as human symbols even where the study used another organism, and not in the table's order.

Column: main.nxml-Table_2-Coincident_targets; mmc9.docx-1-Coincident_targets
Genes (6): CCR1, NFKB1, NFE2L2, CCR5, PTGS2, MMP8

Column: main.nxml-Table_2-Unnamed_1; mmc9.docx-1-Coincident_targets_1
Genes (6): TOP2A, ESR1, KDM6B, MMP2, TLR4, P2RX7

Column: main.nxml-Table_2-Unnamed_2; mmc9.docx-1-Coincident_targets_2
Genes (5): IL1B, CTSK, MMP3, SIRT1, MMP13
